Paper: PMC6831824
Source: Rummagene, which extracts columns of genes from supplementary tables. Genes are given as human symbols even where the study used another organism, and not in the table's order.

Column: mmc3.csv--RUNX1
Caption: Data S2. Th17 Differentiation Time 1 Positive Elements
Genes (13): IRF1, IRF2, IRF3, ITM2A, NR3C1, RELA, SMAD2, SMARCA4, SP100, SP4, STAT1, STAT2, STAT3

Column: mmc4.csv--CST7
Caption: Data S3. Th17 Differentiation Time 2 Negative Elements
Genes (319): ABCG2, ACAT1, ACSF3, ACVR2A, APLP2, APOOL, AQP3, ARMCX4, ARSA, ASNSD1, ATP5IF1, ATP8A1, BASP1, BCAP29, CBFB, CCNH, CD160, CD81, CD8B, CDC25B, CDC50A, CDC5L, CDK16, CDK2AP1, CENPN, CHCHD5, CHMP1B, CHST15, CLPP, COQ3, CORO1B, COX17, CPOX, CREB1, CSF1, CSF2, CSRP1, CTSL, CTSZ, DAXX, DCK, DDIT4, DERL1, DHRS3, DNAJC15, DNMT3B, DPCD, DYNLT1, DZIP1, E2F4, EGR1, EGR2, EIF1AY, EMP3, EPSTI1, ERAP1, ETFB, ETS2, EZH1, FAABTP, FAM76A, FES, FOXJ2, FRRS1, GATAD2B, GATB, GCC1, GGT5, GJA1, GPR83, GPX4, GRINA, GRIPAP1, GUSB, HACD1, HDDC2, HK1, HOPX, HSD11B1, ID1, ID3, IFIH1, IFITM2, INSL3, INTS6L, IRF3, IRF4, ITM2A, IVD, JAK3, JUN, KCTD12, KCTD17, KLF10, LAP3, LARP1B, LDHB, LRRC59, LSP1, LYSMD2, MANF, MAOA, MARCKSL1, MCM4, MGST2, MIF4GD, MMUT, MTARC2, MYD88, NDUFS8, NEFH, NEK4, NFU1, NHERF1, NKG7, NMI, NMT2, NR4A1, NRARP, NT5C3B, NUCB2, NUDT4, NUF2, OXCT1, PACSIN1, PARP9, PDE8A, PGRMC1, PHF13, PHF21A, PHLDA1, PIM1, PIM2, PLEKHO1, PLK2, PLOD3, PLSCR1, PLXND1, PPIC, PSMA4, PSMA7, PSMB10, PSMB8, PSME2, PSMG4, PTPN13, PTPN18, RAB18, RAB29, RABAC1, RBM10, RBMX, REEP5, RELL1, RGS16, RGS2, RMDN3, RPP14, S100A13, S1PR4, SAP30, SDHD, SEC24D, SELENOP, SEPTIN8, SERTAD1, SH3BGRL, SIAH1, SIK1, SLC16A6, SLC25A30, SLC39A8, SLK, SMARCA4, SMC4, SMPDL3A, SNX11, SNX9, SOCS2, SP1, SPIN4, SSBP1, SSX2IP, ST6GALNAC6, STAT2, STAT4, STAT5B, STK17B, STK38, STK39, STK4, STX7, SULT2B1, SURF4, SWAP70, SYNE2, SYNGR2, SYP, SYT11, SYTL2, SYTL3, TACC2, TAF7, TAP1, TAPBP, TAPBPL, TAX1BP3, TBCB, TBX21, TEC, TEX15, TEX2, TFEB, TG, TGFBR1, TGM2, THAP4, TIAM1, TIMM22, TIMM8B, TIMP1, TIMP2, TIPARP, TK1, TK2, TLE4, TLR1, TMBIM4, TMED10, TMED3, TMEM109, TMEM126A, TMEM38B, TMEM42, TMEM70, TMEM71, TMX1, TNFAIP8, TNFRSF12A, TNFRSF13C, TNFRSF18, TNFRSF25, TNFRSF9, TNFSF11, TNFSF4, TNFSF8, TNFSF9, TNIP2, TNNI1, TNNT2, TNRC6A, TNRC6B, TOX, TPM1, TPST1, TRAF1, TRAF6, TRAM1, TRAT1, TRIM21, TRIM25, TRIM34, TRPS1, TSC22D1, TSC22D3, TSPAN13, TSPAN3, TSPAN5, TSPAN6, TSPO, TSR2, TTC28, TTC39B, TUBB6, TWSG1, TXK, TXNDC16, TXNDC17, TXNL1, TXNRD1, TXNRD2, UBA1, UBA7, UBIAD1, UBL4A, UBLCP1, UBQLN1, UBXN2A, UCHL3, UGCG, UGDH, UIMC1, ULK2, USP18, UTF1, UTRN, VAV1, VAV3, VIM, VMP1, WFS1, WIPF1, WNK1, XCL1, XDH, XRCC5, YPEL5, YWHAB, ZBP1, ZBTB32, ZDHHC20, ZEB1, ZEB2, ZFP36L2, ZNF568, ZNRF1, ZNRF2, ZUP1, ZYX

Column: mmc2.csv--IFI35
Caption: Data S1. Th17 Differentiation Time 1 Negative Elements
Genes (177): AAK1, ACOT2, ACP5, ACSL4, ADCY7, ADH1A, AGFG1, AHCYL2, AHR, AKAP12, AKNA, ALCAM, ANP32A, ANTXR2, APOBEC1, AREG, ARHGEF10, ARHGEF3, ARID5A, ARID5B, ARL4C, ARMCX2, ARRB1, ASAP1, ATL3, ATM, ATP10A, BAG3, BATF, BBX, BCL11B, BCL2L11, BCL3, BCL6, BIN1, BIRC3, BLCAP, BMP2K, BPGM, CALCRL, CALM2, CASP4, CASP8, CCDC117, CCDC88C, CCL1, CCL4, CCR5, CCR8, CCS, CD200, CD24, CD274, CD28, CD3G, CD4, CD96, CDC42EP3, CDK5R1, CDKN2D, CDYL, CELF2, CHMP4B, CISH, CITED2, CLDND1, CMTM7, COTL1, COX20, CRIP1, CTSB, CWC22, CXCL10, CXCR3, CXCR4, CXCR5, CYTH1, DAPP1, DAZAP2, DCLRE1A, DCPS, DGUOK, DNAAF4, DNMT3A, DUSP1, DUSP10, DUSP16, DUSP2, DUSP22, DUSP6, ECM1, EEIG1, EGLN3, EHD3, EIF2AK2, ELK3, ELL2, ELOVL6, EMP1, ENO3, EOMES, ERC1, ERCC5, ERMP1, ESYT1, ETV6, EVI2A, EVI2B, EVL, FAM111A, FAS, FKBP1A, FLI1, FLNA, FLOT1, FLT3LG, FNDC3A, FOXO1, FRMD4B, FURIN, FUT8, FXYD5, GADD45A, GADD45G, GALM, GALNT6, GALNT7, GBP2, GBP3, GBP6, GCH1, GEM, GLIPR2, GM2A, GOLM1, GPR146, GPR65, GRHL1, GSN, GSTM1, H1-2, HIF1A, HK2, HLCS, HOOK2, HPCAL1, HVCN1, ICAM1, IER5, IFIT1, IFIT2, IFNG, IGF2BP3, IGFBP4, IKZF4, IL15RA, IL17RA, IL2, IL21, IL2RA, IL2RB, IL3, IL6ST, ILF3, IQGAP2, LTA, RASGRP1, RRAS2, SH3KBP1, TLE5, TMC6, TNFAIP3, TNK2, TOR1AIP2, TRIB2, TRPV2, ZFP36

Column: mmc7.csv--IRF4
Caption: Data S6. Th17 Differentiation Time 3 Positive Elements
Genes (200): C1QTNF12, CASTOR2, CCN1, CELF2, CNOT6L, CPD, CRABP2, CRADD, CREB3L2, CREM, CRIP1, CRMP1, CRTAM, CRTC3, CRYBG3, CTLA4, CTNNA1, CTSS, CTSW, CTTN, CXCL10, CXCL13, CXCR3, CXCR4, CXCR5, CYB5A, CYP11A1, CYP1B1, CYSLTR1, CYTH3, DAP, DAZAP2, DCLK1, DCPS, DDR1, DERA, DGUOK, DNAAF4, DNMT3A, DPP4, DST, DTWD1, DUSP1, DUSP2, DUSP6, EBI3, ECHDC1, ECM1, EDEM2, EEIG1, EFEMP2, EGLN3, EHD3, EHD4, EIF2AK2, EIF4E3, ELK3, ELL2, ELOVL6, EMP1, ENO3, EOMES, ERC1, ERCC5, ERGIC1, ERMP1, ESPN, ESYT1, ETS1, ETV6, EVI2A, EVI2B, EVL, EXT1, EXTL3, FAM111A, FAM117B, FAP, FAS, FASLG, FBXO4, FEZ2, FHL2, FKBP1A, FLNA, FLNB, FLOT1, FLOT2, FLT3LG, FNDC3A, FOXO1, FOXP1, FRMD4B, FTH1, FURIN, FUT7, FUT8, FYB1, GADD45A, GADD45G, GALC, GALM, GALNT7, GAP43, GAS2, GATA3, GATM, GBE1, GBP2, GBP3, GBP6, GCH1, GEM, GEMIN6, GIMAP7, GKAP1, GLCCI1, GLIPR1, GLIPR2, GLOD4, GLRX, GMFB, GMFG, GNA13, GNB4, GNPDA1, GOLM1, GPHN, GPR146, GPR65, GPSM2, GRHL1, GRN, GSN, GSTM1, GYS1, H3C1, H3C10, H3C11, H3C2, H3C3, H3C4, H3C6, H3C7, H3C8, HBEGF, HDAC7, HEMK1, HERC4, HIF1A, HIPK2, HLCS, HMGCS1, HMGN3, HPCAL1, ICOS, ID2, IER3, IER5, IFI30, IFNG, IFNGR2, IFT57, IFT74, IGF2BP3, IGFBP4, IGFBP7, IGK, IKBKE, IKZF4, IL10, IL12RB2, IL15RA, IL17A, IL1R1, IL1RN, IL2, IL21, IL24, IL2RA, IL2RB, IL3, IL4R, IL6ST, IL9, INHBA, INPP1, INPP4A, INTS4, IQGAP2, IRAK1BP1, IRF1, IRF2, IRF8, NCS1, NIBAN1, NIBAN2, RETREG1, SMAD2, SMARCA4
